Gene lists read by software from the paper's tables and supplementary files (Rummagene). Names were converted to human gene symbols, whatever the organism studied; row order is not kept.

Genes (6): APOE CNPY4 ENTPD6 HLA-A SCG3 TOR1AIP1
Column: JCTH-13-723-s006.docx-0-Proteins; JCTH-13-723-s007.docx-0-Table_S2_Heterogeneity_and_pleiotropy_analysis_between_six_proteins_exposures_and_MASLD_outcome

Paper: PMC12422874
